Gene lists read by software from the paper's tables and supplementary files (Rummagene). Names were converted to human gene symbols, whatever the organism studied; row order is not kept.

Genes (14): ANXA1, C1S, C4BPA, CAMP, COL1A2, FGA, FGB, HP, KRT10, KRT14, KRT16, LTF, MPO, S100A8
Column: 12014_2016_Article_9118.nxml--GO_term
Caption: The up-regulated proteins were enriched for humoral immune responses (Table **4**)  GO processes enriched in upregulated proteinsGenesp value BonferroniANXA1A2 MC1SC4BPACAMPCOL1A2FGAFGBHPLTFKRT10KRT14KRT16MPOS100A8

Paper: PMC4983784
